Paper: PMC11431742
Source: Rummagene, which extracts columns of genes from supplementary tables. Genes are given as human symbols even where the study used another organism, and not in the table's order.

Column: genes-15-01167.nxml-Table_2-Node_Name
Genes (52): PTGES3 SMAD4 IVNS1ABP CCDC43 CLEC11A ARNT2 TRIM52 EPHX2 EPHX4 RELA EP300 RAF1 NCOA1 AR GSTM5 PSMC2 NCOA7 MGST2 RB1 KIF14 TOMM34 VIM MGST1 GSTA4 TERF2IP UBLCP1 DNAJA2 SUV39H1 HSP90AB1 PUS7 PARP1 CHMP1A SUMO2 EGLN3 PSMD3 RBX1 NR2F1 ANAPC16 MAF GSTM2 MPHOSPH8 PPP1R12A DDB1 SF3B3 BRCA1 CYP1B1 GSTM4 UGT1A1 AHR GSTM3 HSPB8 FASN

Column: genes-15-01167.nxml-Table_3-Upregulated_Nodes_TCDD_100_nM_for_6_h
Genes (9): RB1 AR PTGES3 CCDC43 AHR GSTM2 CLEC11A EP300 EGLN3

Column: genes-15-01167.nxml-Table_3-Unnamed_4
Genes (10): MGST1 HSP90AB1 SUV39H1 UBLCP1 TOMM34 MAF SF3B3 PPP1R12A MPHOSPH8 DNAJA2
